Paper: PMC12536625
Gene lists read by software from the paper's tables and supplementary files (Rummagene). Names were converted to human gene symbols, whatever the organism studied; row order is not kept.

Column: KEPI_20_2566496.nxml-Table_2-Unnamed_9
Genes (14): PRKCE, PI16, PRKAR1B, SMARCA4, WDR20, ARID3B, COIL, FRMD3, YPEL5, FLCN, PCDHGA4, ANKRD10, PALLD, REST

Column: KEPI_20_2566496.nxml-Table_3-Unnamed_9
Genes (9): CLMB, UCHL1, TAPBP, NEK6, REPIN1, TENT4A, CDKL1, SYCP3, RHOBTB3
